Paper: PMC6626431
Gene lists read by software from the paper's tables and supplementary files (Rummagene). Names were converted to human gene symbols, whatever the organism studied; row order is not kept.

Column: 12969_2019_Article_347.nxml--Gene_smybol
Caption: and 14 show lower expression when compared to HAEC incubated with JDM exosomes (Table **2**)  Differentially expressed genes after incubation with HAECTBCELTOX2PCDHGB8PEPHA10TMEM133A4GALTZNF606C6orf136MIR663BCLDN20PTPRETAPBPTOP2BPCSK4KIAA1644ARRDC2RMRPPLAC4MTMR14RGL2TIPARP-AS1PLEKHO1ITGA4ESPNPPP1R3BMCFD2GOLGA7BVCLNT5C3BANKRD20A4ACVRL1GJA4FBXO11CASC15FOXD2LINC01311KLHL21PSD3RASAL2-AS1TRIB1LINC01160VWCEZNF554HCN2MIR210HGTRIM16LHMOX1OTOGLMPZL2ADM2CCDC134PDK4SNORD139LOC100507670UBR5-AS1SLC6A17NR4A2CDCA7C4orf36
Genes (44): VWCE ITGA4 A4GALT ZNF606 HCN2 PCSK4 GOLGA7B NR4A2 CLDN20 CCDC134 PSD3 TOP2B ADM2 TAPBP ARHGAP42 NT5C3B ESPN PDK4 TRIB1 OTOGL PPP1R3B TOX2 HMOX1 ZNF554 PLEKHO1 VCL ACVRL1 C6orf136 SLC6A17 MPZL2 ARRDC2 PTPRE FBXO11 FOXD2 CDCA7 SHISAL1 MTMR14 RGL2 TBCEL KLHL21 EPHA10 MCFD2 C4orf36 GJA4
